Paper: PMC4138375
Gene lists read by software from the paper's tables and supplementary files (Rummagene). Names were converted to human gene symbols, whatever the organism studied; row order is not kept.

Column: 13098_2014_Article_348.pdf-127-Gene
Genes (7): ABCB4 ACOX1 FASN PDK4 SCD THRSP UCP3
